Paper: PMC10156086
Gene lists read by software from the paper's tables and supplementary files (Rummagene). Names were converted to human gene symbols, whatever the organism studied; row order is not kept.

Column: v1.xml-Table_1-Assay
Genes (6): DPP4, ANPEP, PECAM1, PTPRC, CD55, CD34
